Paper: PMC5390115 (part 33 of 38)
Source: Rummagene, which extracts columns of genes from supplementary tables. Genes are given as human symbols even where the study used another organism, and not in the table's order.

Column: mmc3.xlsx-DE_Lists_Exp_2-HUVEC_HUV2_3-fold
Genes (1945): A2M, A4GALT, ABCA3, ABCA4, ABCA5, ABCA6, ABCB1, ABCG1, ABCG2, ABHD14A, ABHD14B, ABHD15, ABHD6, ABI3, ABI3BP, ABL2, ABLIM3, ACADS, ACAT1, ACE, ACKR3, ACOT9, ACOX3, ACSL5, ACSS1, ACTA2, ACTR10, ACTR3, ACVRL1, ADAM15, ADAM9, ADAMTS18, ADAMTS6, ADAMTS9, ADAMTSL1, ADARB1, ADCY4, ADCY7, ADGRA2, ADGRF5, ADGRG1, ADGRG6, ADGRL4, ADIRF, ADORA2A, ADORA2B, ADTRP, AFAP1, AFAP1L1, AGA, AGAP3, AGFG2, AGPAT3, AHNAK, AHNAK2, AHR, AHRR, AIP, AK1, AKAP12, AKIP1, AKT3, ALAD, ALCAM, ALDH1A1, ALDH1A2, ALDH2, ALG14, ALKBH3, ALX1, AMFR, AMIGO2, AMOTL2, ANGPT2, ANGPTL2, ANGPTL4, ANKAR, ANKRD1, ANKRD13D, ANKRD36, ANKRD44, ANP32B, ANPEP, ANTXR2, ANXA1, ANXA2, ANXA2R, ANXA3, ANXA4, ANXA5, ANXA6, AP1S1, AP4B1, AP5S1, APBA1, APLN, APLP2, APMAP, APOBEC3B, APOD, APOL1, APOL2, APOL3, APOL6, APOLD1, APPBP2, AQP1, ARFGAP3, ARFRP1, ARHGAP10, ARHGAP18, ARHGAP20, ARHGAP22, ARHGAP24, ARHGAP29, ARHGAP31, ARHGDIA, ARHGDIB, ARHGEF15, ARHGEF17, ARHGEF28, ARHGEF3, ARHGEF37, ARID5B, ARL2BP, ARL6IP4, ARL6IP5, ARPC1A, ARPC1B, ARPC3, ARPC5, ARRB1, ARRDC3, ARSA, ARSD, ARSG, ARSJ, ART4, ASB8, ASB9, ASGR1, ASL, ASPH, ASRGL1, ATF6, ATF6B, ATG4A, ATG7, ATL3, ATOH8, ATOSA, ATOSB, ATOX1, ATP10D, ATP2B4, ATP5F1E, ATP6AP1, ATP6V0D1, ATP6V0E1, ATP6V1H, ATP7A, ATP8B1, ATP9A, ATXN1, AXL, B2M, B3GALNT1, B3GAT3, B3GNT5, B3GNT8, B4GALT7, BACE1, BACE2, BAD, BAG3, BAHCC1, BAZ1A, BBS2, BCAP29, BCAR3, BCL10, BCL3, BCL6, BCL6B, BCL7C, BCORL1, BEND7, BGN, BHLHE40, BIRC3, BLVRA, BLVRB, BMAL2, BMP1, BMP2, BMP4, BMP6, BMPR2, BMX, BNC1, BNIP3, BOLA1, BORCS7, BORCS8, BRI3, BST1, BST2, BTBD10, BTBD19, BTBD6, BTD, BTG1, BTG2, BTN3A1, BTN3A2, BTN3A3, C11orf68, C11orf91, C16orf95, C19orf33, C1GALT1C1, C1QTNF5, C1QTNF6, C1RL, C1orf115, C2CD2L, C2CD4A, C2CD4B, C4orf33, C5, C5orf63, C6orf89, C7, C8orf48, CACNB3, CALCOCO1, CALCOCO2, CALCRL, CALHM2, CALHM5, CALR, CALU, CAMK1, CAMK2D, CAMTA2, CANT1, CAPN2, CAPZA2, CARD16, CARD19, CARD6, CARD8, CASP1, CASP4, CASP7, CAST, CAT, CAV1, CAV2, CAVIN1, CAVIN2, CBR3, CCDC126, CCDC159, CCDC167, CCDC190, CCDC22, CCDC32, CCDC50, CCDC68, CCDC71L, CCDC80, CCDC85A, CCDC90B, CCDC92, CCDC9B, CCL14, CCL2, CCM2, CCM2L, CCN1, CCN2, CCNA1, CCND3, CCNDBP1, CCPG1, CCRL2, CD109, CD151, CD163L1, CD274, CD28, CD302, CD34, CD40, CD44, CD46, CD47, CD55, CD59, CD63, CD68, CD69, CD82, CD93, CD99, CD99L2, CDC25B, CDC37, CDC42EP1, CDC42EP5, CDC50A, CDH11, CDH13, CDH5, CDK17, CDKN1A, CDKN2A, CDKN2B, CDKN2C, CDYL2, CEP112, CEP55, CEP89, CERCAM, CFAP45, CFB, CFH, CFI, CFL2, CHCHD2, CHD3, CHIC2, CHMP3, CHMP6, CHPF2, CHRNA1, CHST1, CHSY3, CIB1, CIMIP2A, CKAP4, CKLF, CLDN11, CLDN14, CLDN5, CLEC14A, CLEC1A, CLEC2B, CLIC1, CLIP1, CLIP4, CLK3, CLMB, CLN5, CLTB, CMPK1, CNPY4, CNRIP1, CNTNAP1, CNTNAP3, CNTNAP3B, COBLL1, COG5, COL12A1, COL13A1, COL15A1, COL3A1, COL4A1, COL4A2, COL4A5, COL5A1, COL5A2, COL8A1, COLEC12, COLGALT1, COMMD3, COMMD3-BMI1, COMMD8, COMT, COPB1, COPZ2, COQ6, CORO1B, CORO1C, CPA3, CPEB2, CPNE2, CPNE5, CPNE8, CPPED1, CPQ, CPT1A, CRACDL, CRACR2A, CRAT, CREB5, CREBRF, CREG2, CRELD1, CRIM1, CRIP2, CRTAC1, CRTC3, CRYL1, CSF1, CSF2RB, CSGALNACT1, CSGALNACT2, CSRP1, CST3, CTBS, CTDSP1, CTHRC1, CTIF, CTSA, CTSB, CTSF, CTSL, CTSO, CTSS, CTSZ, CUBN, CUEDC1, CUEDC2, CUL9, CXCL1, CXCL11, CXCL2, CXCL8, CXCR4, CYB561A3, CYB5R1, CYB5R3, CYP1A1, CYP27A1, CYRIA, CYSTM1, CYTH1, DAB2, DACH1, DAD1, DAP, DAZAP2, DBNL, DCBLD1, DCHS1, DCTN3, DCUN1D3, DDB2, DDR2, DDX60, DDX60L, DECR1, DEGS1, DENND3, DENND4A, DEPP1, DERA, DGKH, DHX32, DIPK1B, DIPK2B, DIRAS3, DISC1, DKK1, DKK3, DLC1, DLL4, DMTN, DNAH8, DNAI4, DNAJA4, DNAJB4, DNAJB9, DNAJC15, DNAJC3, DNAJC6, DNASE1L1, DOCK10, DOCK4, DOCK6, DOCK8, DOCK9, DPF3, DPP4, DPP7, DPY19L1, DPYD, DRAM1, DRC1, DTNBP1, DUSP10, DUSP14, DUSP18, DUSP22, DUSP23, DUSP3, DYNC1I2, DYNLT2B, DYNLT3, DYNLT5, DYRK4, DYSF, ECE1, ECM1, ECSCR, EDEM1, EDEM2, EDN1, EEA1, EEF1AKMT1, EFEMP1, EFEMP2, EFHD2, EFNA1, EFNB1, EGFL7, EGLN1, EHD1, EHD2, EHD4, EIF2B2, EIPR1, ELAPOR2, ELF1, ELF4, ELK3, ELMO1, ELOVL1, EMC3, EMCN, EML3, EMP1, EMP3, ENC1, ENDOD1, ENG, ENTPD1, EOGT, EOLA1, EPAS1, EPB41L3, EPHA2, EPHA4, EPHB2, EPHX4, EPS8, ERAP1, ERAP2, ERG, ERLEC1, ERN1, ESAM, ESM1, ETHE1, EVA1A, EVA1C, EVI2A, EVI2B, EXOC3L1, EXOC6, EXT2, F2R, F2RL2, FABP4, FADS3, FAHD1, FAM107A, FAM107B, FAM114A1, FAM114A2, FAM124B, FAM161B, FAM167B, FAM174A, FAM241A, FAM24B, FAM3A, FAM43A, FAM50A, FAM78A, FAM89A, FAM89B, FAS, FAT4, FBN1, FBN2, FBRS, FBXL17, FBXL2, FBXL3, FBXO4, FBXO8, FCGRT, FCHO2, FCHSD2, FCRLB, FCSK, FDXR, FERMT3, FES, FEZ1, FEZ2, FGD5, FGF5, FHIP2B, FILIP1, FILIP1L, FIS1, FITM2, FKBP14, FKBP7, FKBP9, FLI1, FLNB, FLNC, FLOT1, FLRT2, FLT4, FLYWCH2, FN1, FNDC3B, FOSL1, FOSL2, FOXC1, FOXC2, FOXF1, FOXL1, FRMD3, FRMD4A, FRMD4B, FRY, FSTL5, FURIN, FUT8, FZD1, FZD4, FZD6, GAA, GAB2, GAB3, GABBR2, GADD45A, GADD45B, GALE, GALK2, GALNS, GALNT1, GALNT10, GALNT6, GAS2L1, GAS6, GASK1B, GATA2, GATA3, GATA6, GBA1, GBE1, GBGT1, GBP1, GBP2, GBP3, GCLM, GCNT1, GDF15, GDPD5, GGH, GGT5, GIMAP1, GIMAP1-GIMAP5, GIMAP2, GIMAP4, GIMAP5, GIMAP6, GIMAP7, GIMAP8, GINM1, GIPC1, GIPC2, GIT2, GJA4, GLCE, GLIPR1, GLRB, GLT8D1, GMFG, GMPPB, GMPR, GNAI2, GNG11, GNG12, GNPDA2, GNS, GPATCH11, GPC5, GPD1L, GPR146, GPR4, GPR75-ASB3, GPRC5A, GPSM2, GPX4, GPX8, GRAMD1C, GRAP, GRAPL, GRK5, GRN, GSAP, GSDMC, GSDMD, GSDME, GSN, GSTK1, GSTO1, GSTT2, GTF2IRD2, GUK1, GYG1, H1-0, H2AC18, H2AC19, H2BC18, H6PD, HADHB, HAGH, HBEGF, HBP1, HCFC2, HCLS1, HEBP1, HECW2, HEG1, HERC3, HERC4, HERPUD1, HES2, HEXA, HEXB, HFE, HGSNAT, HHAT, HHEX, HHIP, HIC1, HID1, HIP1R, HLA-B, HLA-E, HLX, HMGCL, HMOX2, HOPX, HOXA10, HOXA11, HOXA3, HOXA4, HOXA5, HOXA7, HOXA9, HOXB2, HOXB3, HOXB4, HOXB5, HOXB6, HOXB7, HOXB8, HOXC10, HOXC6, HOXC9, HOXD1, HOXD8, HOXD9, HPCAL1, HPS1, HPSE, HRAS, HRH1, HS1BP3, HSD17B11, HSD17B14, HSD17B2, HSPA4L, HSPB1, HSPB8, HSPG2, HTATIP2, HTR1B, HTRA1, HTRA3, HYAL2, HYI, IAH1, ICAM1, ICAM2, IDNK, IDUA, IER3, IER5, IFI16, IFI27, IFI35, IFI44, IFI44L, IFI6, IFIH1, IFIT2, IFIT3, IFNAR1, IFNAR2, IFT20, IFT43, IGFBP4, IGFBP5, IGFBP7, IGIP, IHO1, IKBIP, IKBKG, IL10RB, IL13RA1, IL15RA, IL17D, IL18R1, IL1R1, IL1RAP, IL32, IL33, IL33R, IL3RA, IL4I1, IL6, IL6ST, IL7R, ILK, IMPDH1, INHBA, INHBB, INKA1, INPP1, INPP4B, INPP5D, INSIG2, INSYN2B, INVS, IRAK2, IRAK3, IRAK4, IRF1, IRF2, IRF9, ISG20, ITFG1, ITGA10, ITGA2, ITGA3, ITGA5, ITGAV, ITGB1, ITGB1BP1, ITGB3, ITGBL1, ITPKB, ITPKC, ITPRID2, ITPRIPL2, ITSN2, JAG2, JAK1, JAK2, JAM3, JCAD, JHY, JMJD6, JOSD1, JOSD2, JUN, KANK3, KAT2B, KCNAB1, KCNJ2, KCTD12, KCTD21, KDELR3, KDM6B, KDR, KIAA1549L, KIF13B, KIF4B, KIFAP3, KIFC3, KITLG, KLF2, KLF3, KLF5, KLF6, KLF9, KLHDC1, KLHDC8B, KLHL22, KLHL29, KLHL6, KLRG1, KMT5A, KRCC1, KRT80, L3HYPDH, L3MBTL3, LACTB, LAMA3, LAMA4, LAMB1, LAMB2, LAMC1, LAMP1, LAMP2, LAMP3, LAMTOR2, LAP3, LAPTM5, LBX2, LDB2, LDLRAD2, LENG1, LEPR, LEPROT, LETM2, LGALS1, LGALS3, LGALS8, LGALS9, LHX6, LIG4, LIMCH1, LIMS1, LIMS2, LIMS3, LIN37, LIPG, LIX1L, LMAN2, LMF2, LMNA, LMO2, LNPEP, LOX, LOXL2, LPAR6, LPCAT2, LPIN1, LPXN, LRIG3, LRP10, LRRC17, LRRC32, LRRC59, LRRC70, LRRC8C, LRRK1, LSP1, LTAP1, LTBP2, LTBP3, LTBR, LUM, LURAP1L, LXN, LY75, LY75-CD302, LY96, LYL1, LYRM1, LYST, LYVE1, MAFF, MALL, MAML3, MAMLD1, MAN1A1, MAN1B1, MAN2A2, MAN2B2, MANEA, MANSC1, MAOA, MAP1LC3A, MAP1LC3B, MAP2, MAP3K11, MAP3K20, MAP3K3, MAP3K5, MAP3K6, MAP3K7CL, MAP4K2, MAP7D1, MAPK11, MAPK12, MAPK3, MAPKBP1, MARCHF2, MARCHF3, MARCHF4, MAST4, MBD2, MBNL1, MBNL2, MCAM, MCTP1, ME1, ME3, MECOM, MED10, MED8, MEDAG, MEF2C, MEGF9, MEIS1, MEIS2, MEOX2, MERTK, MET, MFNG, MFRP, MFSD1, MGARP, MGAT2, MGAT4A, MGAT5, MGLL, MGP, MGST2, MICA, MICAL2, MICB, MICOS10-NBL1, MICOS13, MID2, MIEN1, MIMS2, MITF, MLIP, MLKL, MLLT6, MMP1, MMP10, MMP14, MMP2, MMRN1, MMRN2, MOB3A, MOCS2, MORC4, MOV10L1, MPP1, MPP4, MPZL2, MR1, MROH1, MRPL17, MRPL24, MRPL40, MRPL53, MS4A2, MSL3, MSMP, MSN, MSRA, MSRB3, MT1A, MT1E, MT2A, MTARC2, MTMR6, MTSS1, MTUS1, MVP, MXD3, MXRA7, MYCT1, MYDGF, MYEOV, MYH9, MYL12A, MYL12B, MYL4, MYL6, MYO1C, MYO1D, MYO5A, MYO6, MYOF, MYRIP, MYZAP, NAA10, NAA20, NAA38, NABP1, NADSYN1, NAGA, NAGLU, NAGS, NALCN, NAMPT, NAP1L5, NAPRT, NAV3, NBPF15, NCEH1, NCK1, NCOA4, NCOA7, NDRG1, NDUFA12, NDUFA8, NDUFAF3, NDUFB7, NDUFC2, NECAP2, NEDD4, NEDD9, NEGR1, NEK6, NEK7, NEU1, NEXN, NFATC1, NFATC2, NFIA, NFIB, NFIC, NFIX, NFKB1, NFKB2, NHERF2, NIBAN2, NID1, NID2, NIN, NIPAL2, NIPSNAP3A, NKAPL, NLRC5, NLRP1, NLRP2, NMI, NMNAT1, NMRK1, NMT2, NNMT, NNT, NOD1, NOG, NOL3, NOMO2, NOS3, NOSTRIN, NOTCH4, NPAS2, NPDC1, NQO1, NR2F1, NR2F2, NR3C2, NRCAM, NRG1, NRGN, NRN1, NRP1, NRP2, NT5E, NTAN1, NTN4, NUCB1, NUCB2, NUDT18, NUDT2, NUDT4, NUPR1, NYAP2, OAF, OAS1, OAS2, OAS3, OAZ1, ODF2, OGFRL1, OPRL1, OPTN, OS9, OSBPL3, OSBPL5, OSGIN1, OSMR, OSTF1, OTOGL, OXSM, P2RX4, P2RY2, P3H1, P3H3, P4HA1, P4HA2, P4HA3, P4HB, P4HTM, PALLD, PALM2AKAP2, PALMD, PAM, PAPSS2, PARP10, PARP12, PARP3, PARP9, PARVA, PARVB, PBK, PBXIP1, PCBD1, PCDH10, PCDH12, PCDH9, PCDHGA11, PCDHGA12, PCDHGA7, PCDHGB3, PCGF5, PCSK1, PCYOX1L, PDCD1LG2, PDE10A, PDE1C, PDE2A, PDE3A, PDE4B, PDE4D, PDE7B, PDE8A, PDGFB, PDGFC, PDGFD, PDGFRL, PDK4, PDLIM4, PDLIM5, PDP1, PDZD11, PDZD7, PEA15, PEAK1, PEAR1, PECAM1, PEX6, PFDN2, PGBD3, PGF, PGM2, PHC2, PHETA2, PHF11, PHF19, PHLDA1, PHLDA2, PHLDB2, PHPT1, PHYKPL, PIBF1, PIEZO1, PIGB, PIK3CA, PIK3CG, PIM3, PIR, PITPNM2, PITRM1, PKD1L1, PKIA, PKIG, PLA2G15, PLA2G4A, PLA2R1, PLAGL1, PLAT, PLAUR, PLCB1, PLCG2, PLCL1, PLD1, PLEK2, PLEKHG1, PLEKHM1, PLIN3, PLK2, PLK3, PLOD1, PLOD2, PLOD3, PLP2, PLPP4, PLS3, PLSCR1, PLSCR4, PLVAP, PLXNA2, PLXNA3, PLXND1, PMCH, PMP22, PNMA2, PNP, PNPLA8, PNPO, POGLUT3, POLD4, POLH, POLK, POLR2J2, POLR2L, POLR3GL, PON2, POSTN, PPFIBP1, PPIB, PPIC, PPIE, PPM1F, PPM1M, PPP1R15A, PPP1R16B, PPP1R18, PPP2R5B, PPP3CC, PRADC1, PRCP, PRDM1, PRDX4, PREX1, PRICKLE1, PRICKLE4, PRIMPOL, PRKAA1, PRKACB, PRKAG2, PRKCE, PRKCH, PRMT2, PRNP, PROCR, PROS1, PRPF18, PRR14, PRR29, PRRG1, PRSS23, PRSS3, PRXL2A, PSAP, PSMB8, PSMB9, PSMD10, PSMD9, PSME1, PSTPIP2, PTCHD4, PTGER4, PTGFR, PTGR1, PTGR3, PTGS1, PTGS2, PTPRB, PTPRE, PTPRM, PTTG1IP, PTX3, PUS10, PVR, PXDC1, PXDN, PXK, QNG1, QPCT, QSOX1, RAB11FIP5, RAB27A, RAB29, RAB30, RAB32, RAB4B, RAB5C, RABEP2, RABIF, RAC2, RAD51B, RAI1, RALA, RALB, RALGDS, RAMP2, RAP1GDS1, RAPGEF3, RAPGEF4, RARB, RARRES1, RASGRP3, RASIP1, RASSF1, RASSF2, RASSF9, RBM18, RBM24, RBM43, RBMS3, RCAN1, RCN1, RCN3, RDX, REEP4, RELA, RELL1, RELN, RETSAT, RFK, RFTN1, RFTN2, RGCC, RGL1, RGS10, RGS19, RGS20, RGS3, RGS4, RGS5, RGS7BP, RHBDF2, RHOB, RHOBTB3, RHOC, RHOG, RHOJ, RIGI, RILPL1, RIN1, RIN2, RIN3, RIOK3, RIPK3, RIPOR1, RNASE1, RNASE4, RNF103, RNF14, RNF144B, RNF149, RNF152, RNF181, RNF19A, RNF19B, RNF6, RNH1, RNPEPL1, ROBO4, RP2, RP9, RPGR, RPH3AL, RPS6KA2, RPS6KA3, RPS6KA4, RRAGC, RRAS, RRP8, RSPO3, RTL8B, RUNX1, RUSC2, RWDD1, RWDD2B, S100A10, S100A11, S100A13, S100A16, S100A6, S1PR1, S1PR3, SAMD5, SAMD9, SAMD9L, SAMSN1, SASH1, SAT1, SAT2, SBDS, SCAPER, SCARA3, SCARB2, SCARF1, SCD5, SCHIP1, SCML1, SCRN3, SDCBP, SDCCAG8, SDF2, SDF4, SDHA, SDSL, SEC13, SEC14L1, SEC14L2, SEC22A, SEL1L, SEL1L3, SELE, SELENOW, SELL, SELP, SEMA3F, SEMA3G, SEMA6B, SERF2, SERPINB1, SERPINB2, SERPINB6, SERPINB8, SERPIND1, SERPINE1, SETD7, SFXN3, SGCB, SGCE, SGIP1, SGMS2, SGSH, SH2D3C, SH3BGRL3, SH3BP5, SH3GLB1, SH3RF3, SH3TC1, SH3TC2, SHANK3, SHB, SHCBP1, SHE, SHROOM4, SIAE, SIL1, SIRPA, SIRT2, SKAP2, SLC10A3, SLC10A7, SLC12A4, SLC16A3, SLC16A6, SLC16A7, SLC1A4, SLC22A4, SLC25A20, SLC25A30, SLC25A43, SLC30A4, SLC35A1, SLC35B3, SLC35D2, SLC35G2, SLC38A10, SLC39A13, SLC40A1, SLC41A2, SLC43A2, SLC46A3, SLC47A1, SLC7A7, SLC8B1, SLC9A9, SLC9B2, SLC9D1, SLCO2A1, SLFN11, SLFN12, SLFN5, SMAD1, SMAD3, SMAD9, SMAGP, SMARCA2, SMIM29, SMPD1, SMPDL3A, SMTN, SMURF2, SMYD2, SNCA, SNCG, SNED1, SNRK, SNX14, SNX17, SNX22, SNX3, SOAT1, SORBS2, SOX17, SOX18, SOX7, SP100, SP110, SP140L, SPAG1, SPARC, SPATA18, SPATA20, SPATA7, SPESP1, SPHK1, SPNS2, SPOCD1, SPOCK1, SPOP, SPR, SPRYD3, SPRYD7, SPSB1, SPTA1, SPTBN5, SQOR, SQSTM1, SRGN, SRPX, SRPX2, SRR, SSR3, SSTR1, ST3GAL1, ST3GAL3, ST3GAL5, ST3GAL6, ST6GALNAC2, ST6GALNAC3, ST6GALNAC4, ST8SIA4, STAB1, STARD13, STARD8, STAT5A, STAT6, STEAP1, STEAP1B, STIM1, STING1, STK17B, STK32B, STOM, STOML1, STON1-GTF2A1L, STS, STX11, STX12, STYK1, SUCLG1, SULF2, SULT1B1, SULT1C4, SULT1E1, SUMF1, SUMF2, SUN2, SUSD1, SUSD5, SUSD6, SVIL, SVIP, SWAP70, SYBU, SYNC, SYNE1, SYNE3, SYNGR2, SYNJ1, SYNM, SYNPO, SYT11, SYTL4, TACC1, TACSTD2, TAGLN2, TAL1, TAMALIN, TANC1, TANGO2, TAOK3, TAP1, TAP2, TAPBPL, TBC1D8B, TBC1D9, TBL2, TBX18, TCAF2, TCAIM, TCEA3, TCEAL1, TCEAL3, TCEAL9, TCF19, TCHP, TCIM, TCIRG1, TCN2, TCP11L2, TCTA, TDRD7, TDRD9, TECPR1, TERF2IP, TET2, TEX2, TEX264, TFEC, TFPI, TFPI2, TGFB1, TGFB1I1, TGFB2, TGFBR2, TGM2, THAP2, THBD, THBS1, THBS3, THRA, THSD1, THSD4, THSD7A, TICAM1, TICAM2, TIE1, TIFA, TIGD6, TIMP1, TIMP2, TINAGL1, TINF2, TIPARP, TIPE1, TIPE3, TK2, TLE2, TLL1, TLN1, TLR1, TLR3, TLR4, TM2D1, TM2D2, TM4SF1, TM4SF18, TM6SF1, TMBIM1, TMCC3, TMED3, TMED5, TMED9, TMEM101, TMEM106A, TMEM107, TMEM109, TMEM123, TMEM140, TMEM14A, TMEM154, TMEM156, TMEM171, TMEM187, TMEM204, TMEM217, TMEM219, TMEM255B, TMEM263, TMEM35B, TMEM43, TMEM44, TMEM50B, TMEM51, TMEM54, TMEM59, TMEM62, TMEM71, TMEM87B, TMEM88, TMEM9B, TMSB4X, TMX3, TMX4, TNFAIP1, TNFRSF10A, TNFRSF10B, TNFRSF10C, TNFRSF10D, TNFRSF14, TNFRSF1B, TNFSF10, TNFSF12, TNFSF13, TNFSF15, TNFSF18, TNFSF4, TNIP1, TNRC18, TNS1, TNS2, TOM1L2, TOX2, TP53I3, TP53INP2, TPK1, TPM2, TPP1, TRADD, TRAK2, TRAM2, TRAPPC3, TRAPPC4, TRIM16, TRIM21, TRIM22, TRIM25, TRIM3, TRIM34, TRIM38, TRIM4, TRIM47, TRIM7, TRPM4, TRPV2, TRPV4, TSC22D4, TSHZ1, TSPAN14, TSPAN15, TSPAN18, TSPAN3, TSPAN4, TSPO, TTC13, TTC3, TTC7B, TTLL1, TTLL3, TUBA1A, TUBA8, TUBB6, TWF1, TWSG1, TXNDC11, TXNDC5, TXNIP, TXNRD1, TXNRD2, TYK2, TYMP, TYMS, UACA, UAP1, UAP1L1, UBA7, UBASH3B, UBE2B, UBE2J1, UBTD1, UBXN6, UEVLD, UGGT2, ULBP2, UNC13D, UPP1, UQCC5, UROD, USE1, USP18, USP3, UVRAG, VAMP3, VAMP5, VAMP8, VASH1, VCAM1, VEGFB, VEGFC, VEPH1, VIM, VPS13C, VPS28, VPS29, VPS37B, VPS9D1, VSIR, VWF, WASHC3, WDFY4, WDR13, WDR47, WFS1, WIPF1, WIPI1, WLS, WNT9A, WWTR1, XIRP2, XPA, YAF2, YPEL2, ZBTB16, ZBTB20, ZBTB38, ZBTB47, ZC3H12C, ZCCHC2, ZDHHC13, ZDHHC14, ZEB1, ZEB2, ZFHX3, ZFPM2, ZFYVE16, ZFYVE19, ZFYVE28, ZHX1, ZMAT3, ZNF185, ZNF25, ZNF366, ZNF436, ZNF438, ZNF441, ZNF467, ZNF518B, ZNF521, ZNF524, ZNF823, ZNHIT1
